Paper: PMC9226109
Source: Rummagene, which extracts columns of genes from supplementary tables. Genes are given as human symbols even where the study used another organism, and not in the table's order.

Column: 428_2022_3317_MOESM2_ESM.docx-0-Gene_Alterations
Caption: Case number 1 was sequenced to a median coverage depth of 1**2**  Supplementary file2 (DOCX 16 KB)
Genes (9): PDCD1LG2, NOTCH3, PDGFRB, ERBB2, APC, SYK, CREBBP, MED12, ERBB3
